Paper: PMC7540994
Source: Rummagene, which extracts columns of genes from supplementary tables. Genes are given as human symbols even where the study used another organism, and not in the table's order.

Column: CAS-111-3926-s001.xlsx-FIGURE_S1-Unnamed_2; CAS-111-3926-s001.xlsx-FIGURE_S1-Unnamed_164
Caption: exome sequencing for 160 cancer‐related genes using the Illumina MiSeq sequencing platform (Illumina) (Table **S1**)  Supplementary Material  Click here for additional data file
Genes (135): ABL1, AKT1, ALK, AMER1, APC, AR, ARID1A, ARID2, ASXL1, ATM, ATRX, BAP1, BCL6, BCOR, BRAF, BRCA1, BRCA2, BRIP1, BTK, BUB1B, CARD11, CBL, CBLB, CD79B, CDC73, CDH1, CDK12, CDK4, CHEK2, CIC, CREBBP, CSF1R, CTNNB1, DAXX, DDB2, DDR2, DICER1, DNMT3A, ECT2L, EGFR, EP300, EPCAM, ERBB2, ERBB3, ERBB4, ERCC5, ESR1, EZH2, FANCA, FANCD2, FANCE, FBXO11, FBXW7, FGFR2, FGFR3, FH, FLCN, FLT3, FUBP1, GATA2, GATA3, GNAS, GRIN2A, H3C2, HNF1A, HRAS, HSPH1, IDH1, IDH2, IKZF1, IL6ST, IL7R, JAK1, JAK2, JAK3, KDM6A, KDR, KIT, KMT2D, KRAS, MAP2K1, MAP2K4, MAP3K1, MAP4K3, MDM2, MED12, MEN1, MET, MLH1, MSH2, MSH6, MTOR, MUTYH, MYD88, NF1, NF2, NFE2L2, NFKBIA, NOTCH1, NOTCH2, NPM1, NRAS, PALB2, PAX5, PBRM1, PDGFRA, PIK3CA, PIK3R1, PMS2, PPP2R1A, PRDM1, PTCH1, PTEN, PTPN11, RAC1, RB1, RET, ROS1, SETD2, SF3B1, SMAD4, SMARCA4, SMARCB1, SMO, SPOP, SUFU, TERT, TP53, TSC1, TSC2, TSHR, U2AF1, WT1, XPC, ZNF2

Column: CAS-111-3926-s001.xlsx-FIGURE_S2-Unnamed_3; CAS-111-3926-s001.xlsx-FIGURE_S2-Unnamed_167
Caption: exome sequencing for 160 cancer‐related genes using the Illumina MiSeq sequencing platform (Illumina) (Table **S1**)  Supplementary Material  Click here for additional data file
Genes (149): ABL1, AKT1, AKT2, ALK, AMER1, APC, AR, ARID1A, ARID2, ASXL1, ATM, ATRX, BAP1, BCL6, BCOR, BRAF, BRCA1, BRCA2, BRIP1, BTK, BUB1B, CARD11, CBL, CBLB, CD79A, CD79B, CDC73, CDH1, CDK12, CDK4, CHEK2, CREBBP, CSF1R, CTNNB1, CYLD, DAXX, DDB2, DDR2, DICER1, DNMT3A, ECT2L, EGFR, EP300, EPCAM, ERBB2, ERBB3, ERBB4, ERCC5, ESR1, EZH2, FANCA, FANCD2, FANCE, FAS, FBXO11, FBXW7, FGFR2, FH, FLCN, FLT3, FUBP1, GATA1, GATA3, GNAQ, GNAS, GPC3, GRIN2A, H3-3A, H3C2, HNF1A, HSPH1, IDH1, IDH2, IKZF1, IL6ST, IL7R, JAK1, JAK2, JAK3, KDM6A, KDR, KIT, KLF6, KMT2D, KRAS, MAP2K1, MAP2K2, MAP2K4, MAP3K1, MAP4K3, MDM2, MED12, MEN1, MET, MLH1, MSH2, MSH6, MTOR, MUTYH, MYC, MYD88, NF1, NF2, NFE2L2, NFKBIA, NOTCH2, NPM1, NRAS, PALB2, PAX5, PBRM1, PDGFRA, PHF6, PIK3CA, PIK3R1, PMS2, PPP2R1A, PRDM1, PRKAR1A, PTCH1, PTEN, PTPN11, RAC1, RB1, RET, ROS1, SDHB, SETD2, SF3B1, SLC7A8, SMAD4, SMARCA4, SMARCB1, SMO, SPOP, SRC, SUFU, TENT5C, TNFAIP3, TP53, TSC1, TSC2, TSHR, U2AF1, VHL, WT1, XPC, ZNF2, ZRSR2

Column: CAS-111-3926-s001.xlsx-TABLE_S1-TABLE_S1_List_of_160_cancer-related_genes_included_in_CLHURC
Caption: exome sequencing for 160 cancer‐related genes using the Illumina MiSeq sequencing platform (Illumina) (Table **S1**)  Supplementary Material  Click here for additional data file
Genes (20): ABL1, AKT1, AKT2, ALK, AMER1, APC, AR, ARID1A, ARID2, ASXL1, ATM, ATRX, BAP1, BCL6, BCOR, BRAF, BRCA1, BRCA2, BRIP1, BTK

Column: CAS-111-3926-s001.xlsx-TABLE_S1-Unnamed_1
Caption: exome sequencing for 160 cancer‐related genes using the Illumina MiSeq sequencing platform (Illumina) (Table **S1**)  Supplementary Material  Click here for additional data file
Genes (20): BUB1B, CARD11, CBL, CBLB, CD79A, CD79B, CDC73, CDH1, CDK12, CDK4, CDKN2A, CHEK2, CIC, CREBBP, CRLF2, CSF1R, CTNNB1, CYLD, DAXX, DDB2

Column: CAS-111-3926-s001.xlsx-TABLE_S1-Unnamed_2
Caption: exome sequencing for 160 cancer‐related genes using the Illumina MiSeq sequencing platform (Illumina) (Table **S1**)  Supplementary Material  Click here for additional data file
Genes (20): DDR2, DICER1, DNMT3A, ECT2L, EGFR, EP300, EPCAM, ERBB2, ERBB3, ERBB4, ERCC5, ESR1, EZH2, FANCA, FANCD2, FANCE, FAS, FBXO11, FBXW7, TENT5C

Column: CAS-111-3926-s001.xlsx-TABLE_S1-Unnamed_3
Caption: exome sequencing for 160 cancer‐related genes using the Illumina MiSeq sequencing platform (Illumina) (Table **S1**)  Supplementary Material  Click here for additional data file
Genes (20): FGFR2, FGFR3, FH, FLCN, FLT3, FUBP1, GATA1, GATA2, GATA3, GNA11, GNAQ, GNAS, GPC3, GRIN2A, H3-3A, H3C2, HNF1A, HRAS, HSPH1, IDH1

Column: CAS-111-3926-s001.xlsx-TABLE_S1-Unnamed_4
Caption: exome sequencing for 160 cancer‐related genes using the Illumina MiSeq sequencing platform (Illumina) (Table **S1**)  Supplementary Material  Click here for additional data file
Genes (20): IDH2, IKZF1, IL6ST, IL7R, JAK1, JAK2, JAK3, KDM6A, KDR, KIT, KLF6, KMT2D, KRAS, MAP2K1, MAP2K2, MAP2K4, MAP3K1, MAP4K3, MDM2, MED12

Column: CAS-111-3926-s001.xlsx-TABLE_S1-Unnamed_5
Caption: exome sequencing for 160 cancer‐related genes using the Illumina MiSeq sequencing platform (Illumina) (Table **S1**)  Supplementary Material  Click here for additional data file
Genes (20): MEN1, MET, MLH1, MSH2, MSH6, MTOR, MUTYH, MYC, MYD88, NF1, NF2, NFE2L2, NFKBIA, NOTCH1, NOTCH2, NPM1, NRAS, PALB2, PAX5, PBRM1

Column: CAS-111-3926-s001.xlsx-TABLE_S1-Unnamed_6
Caption: exome sequencing for 160 cancer‐related genes using the Illumina MiSeq sequencing platform (Illumina) (Table **S1**)  Supplementary Material  Click here for additional data file
Genes (20): PDGFRA, PHF6, PIK3CA, PIK3R1, PMS2, PPP2R1A, PRDM1, PRKAR1A, PTCH1, PTEN, PTPN11, RAC1, RB1, RET, ROS1, SDHB, SETD2, SF3B1, SLC7A8, SMAD4

Column: CAS-111-3926-s001.xlsx-TABLE_S1-Unnamed_7
Caption: exome sequencing for 160 cancer‐related genes using the Illumina MiSeq sequencing platform (Illumina) (Table **S1**)  Supplementary Material  Click here for additional data file
Genes (20): SMARCA4, SMARCB1, SMO, SPOP, SRC, STK11, SUFU, TERT, TNFAIP3, TNFRSF14, TP53, TSC1, TSC2, TSHR, U2AF1, VHL, WT1, XPC, ZNF2, ZRSR2

Column: CAS-111-3926-s001.xlsx-TABLE_S3-Unnamed_3
Caption: exome sequencing for 160 cancer‐related genes using the Illumina MiSeq sequencing platform (Illumina) (Table **S1**)  Supplementary Material  Click here for additional data file
Genes (63): ABL1, AKT1, ALK, AMER1, APC, AR, ARID1A, ARID2, ASXL1, ATM, ATRX, BAP1, BCOR, BRAF, BRCA1, BRCA2, BRIP1, CDH1, CDK12, CREBBP, CTNNB1, DAXX, DDR2, ECT2L, EGFR, EP300, ERBB2, ESR1, FANCD2, FBXW7, FH, GATA3, HRAS, IDH1, IDH2, JAK2, KDM6A, KMT2D, KRAS, MAP2K1, MAP3K1, MEN1, MTOR, NF1, NFE2L2, NFKBIA, NRAS, PBRM1, PIK3CA, PIK3R1, PMS2, PPP2R1A, PRDM1, PTEN, RB1, ROS1, SETD2, SF3B1, SMAD4, SMARCA4, SPOP, TP53, XPC

Column: CAS-111-3926-s001.xlsx-TABLE_S4-Unnamed_3
Caption: exome sequencing for 160 cancer‐related genes using the Illumina MiSeq sequencing platform (Illumina) (Table **S1**)  Supplementary Material  Click here for additional data file
Genes (64): AKT1, AKT2, ALK, APC, AR, ARID1A, ARID2, ATM, BAP1, BRAF, BRCA1, BRCA2, BRIP1, CDK4, CHEK2, CTNNB1, DDR2, EGFR, ERBB2, ERBB3, ERBB4, ESR1, EZH2, FANCE, FBXW7, FLCN, FLT3, IDH1, IDH2, JAK2, JAK3, KDM6A, KDR, KIT, KRAS, MAP2K1, MAP2K2, MDM2, MET, MLH1, MSH6, MTOR, MYC, NF1, NF2, NOTCH2, NRAS, PDGFRA, PIK3CA, PIK3R1, PMS2, PTEN, RAC1, RB1, RET, ROS1, SMAD4, SMARCA4, SMARCB1, SRC, TP53, TSC1, TSC2, VHL

Column: CAS-111-3926-s001.xlsx-TABLE_S5-TABLE_S5_Lists_of_detected_gene_alterations
Caption: exome sequencing for 160 cancer‐related genes using the Illumina MiSeq sequencing platform (Illumina) (Table **S1**)  Supplementary Material  Click here for additional data file
Genes (91): ABL1, AKT1, AKT2, ALK, AMER1, APC, AR, ARID1A, ARID2, ASXL1, ATM, ATRX, BAP1, BCOR, BRAF, BRCA1, BRCA2, BRIP1, CDH1, CDK12, CDK4, CHEK2, CREBBP, CTNNB1, DAXX, DDR2, ECT2L, EGFR, EP300, ERBB2, ERBB3, ERBB4, ESR1, EZH2, FANCD2, FANCE, FBXW7, FH, FLCN, FLT3, GATA3, HRAS, IDH1, IDH2, JAK2, JAK3, KDM6A, KDR, KIT, KMT2D, KRAS, MAP2K1, MAP2K2, MAP3K1, MDM2, MEN1, MET, MLH1, MSH6, MTOR, MYC, NF1, NF2, NFE2L2, NFKBIA, NOTCH2, NRAS, PBRM1, PDGFRA, PIK3CA, PIK3R1, PMS2, PPP2R1A, PRDM1, PTEN, RAC1, RB1, RET, ROS1, SETD2, SF3B1, SMAD4, SMARCA4, SMARCB1, SPOP, SRC, TP53, TSC1, TSC2, VHL, XPC

Column: CAS-111-3926-s001.xlsx-TABLE_S6-Unnamed_2
Caption: exome sequencing for 160 cancer‐related genes using the Illumina MiSeq sequencing platform (Illumina) (Table **S1**)  Supplementary Material  Click here for additional data file
Genes (18): AKT1, ATM, BRAF, BRCA1, BRCA2, CDK4, EGFR, ERBB2, ESR1, FANCD2, IDH1, IDH2, KRAS, MDM2, MET, NRAS, PBRM1, PIK3CA

Column: CAS-111-3926-s001.xlsx-TABLE_S7-TABLE_S7_Lists_of_detected_actionable_gene_alterations
Caption: exome sequencing for 160 cancer‐related genes using the Illumina MiSeq sequencing platform (Illumina) (Table **S1**)  Supplementary Material  Click here for additional data file
Genes (17): AKT1, ATM, BRAF, BRCA1, BRCA2, CDK4, EGFR, ERBB2, ESR1, FANCD2, IDH1, IDH2, MDM2, MET, NRAS, PBRM1, PIK3CA

Column: CAS-111-3926-s001.xlsx-TABLE_S10-Unnamed_3
Caption: exome sequencing for 160 cancer‐related genes using the Illumina MiSeq sequencing platform (Illumina) (Table **S1**)  Supplementary Material  Click here for additional data file
Genes (12): ATM, BRCA1, BRCA2, BRIP1, BUB1B, ECT2L, FH, PMS2, PTEN, SMO, TP53, TSHR
